Source: Rummagene, which extracts columns of genes from supplementary tables. Genes are given as human symbols even where the study used another organism, and not in the table's order.

Genes (6): PNPLA2, NBAS, CDC40, PDHA1, SUCLA2, SLC7A7
Column: jnd-11-jnd240020.nxml-Table_2-Gene; jnd-11-jnd240020.nxml-Table_3-Genes

Paper: PMC11307028
